Source: Rummagene, which extracts columns of genes from supplementary tables. Genes are given as human symbols even where the study used another organism, and not in the table's order.

Genes (1103): AADAC AASS ABCA5 ABCA6 ABCA8 ABCA9 ABCB5 ABCC6 ABCC9 ABCD2 ABHD15 ABHD5 ABI3BP ABLIM1 ABLIM3 ABTB1 ACACB ACADL ACADS ACAT1 ACKR1 ACKR3 ACKR4 ACO1 ACOT1 ACOT2 ACSL1 ACSM5 ACSS2 ACSS3 ACTA2 ACVR1C ADAM33 ADAMTS1 ADAMTS3 ADAMTS5 ADAMTSL3 ADAMTSL4 ADCY4 ADCYAP1R1 ADGRA2 ADGRD1 ADGRF5 ADGRG2 ADGRL2 ADGRL3 ADGRL4 ADH1B ADH1C ADHFE1 ADIPOQ ADIPOR2 ADIRF ADM ADRA2A ADRB1 ADRB2 AFAP1L1 AGPAT2 AGPS AGTR1 AHNAK AHNAK2 AIF1L AIFM2 AK5 AKAP12 AKAP19 AKR1C1 AKR1C2 AKR1C3 AKT3 ALDH1A1 ALDH1A2 ALDH1L1 ALDH2 ALDH3A2 ALDH6A1 ALDOC ALPK3 AMOTL1 AMOTL2 ANG ANGPT1 ANGPTL1 ANGPTL2 ANGPTL4 ANGPTL8 ANK2 ANKDD1A ANKRD29 ANKRD35 ANO3 ANO6 ANPEP ANTXR2 ANXA1 ANXA11 AOC2 AOC3 AOX1 APCDD1 APOB APOD APOL6 AQP1 AQP7 ARHGAP20 ARHGAP21 ARHGAP24 ARHGAP42 ARHGAP6 ARHGEF10 ARHGEF15 ARHGEF28 ARHGEF4 ARHGEF40 ARHGEF6 ARRB1 ASPA ASPH ASPNAT ATOH8 ATP1A2 ATP8B4 AVPI1 AXIN2 B4GALT6 BCHE BCL2 BCL2L2 BCL6 BEND7 BHMT2 BICC1 BIN1 BMP2 BMP6 BMX BOK BTNL9 C14orf180 C19orf12 C1QTNF1 C1QTNF2 C1QTNF7 C1orf115 C2CD2 C6 C8orf88 CA3 CA4 CABLES1 CACHD1 CACNA2D1 CALB2 CAMK1 CAP2 CAPN6 CASQ2 CAT CAV1 CAV2 CAVIN1 CAVIN2 CAVIN3 CBX7 CCBE1 CCDC107 CCDC178 CCDC3 CCDC50 CCDC69 CCDC80 CCDC85A CCL14 CCM2L CCN5 CD209 CD248 CD300LG CD302 CD34 CD36 CD99L2 CDC14B CDC42EP2 CDH5 CDKN1C CDKN2B CDKN2C CDO1 CDON CEBPA CELF2 CEP112 CEP126 CEP68 CES1 CETP CFAP300 CFD CFH CFL2 CHL1 CHRDL1 CHST3 CHST7 CIDEA CIDEC CKMT2 CLDN11 CLDN5 CLEC14A CLEC3B CLIC5 CLIP4 CLMP CLSTN2 CLU CMA1 CNKSR2 CNN1 CNR1 CNRIP1 CNTN4 CNTNAP3 COBLL1 COL6A2 COL6A6 COPZ2 COQ8A CORO2B COX7A1 CPEB1 CPED1 CPM CPXM2 CREB5 CREBRF CRHBP CRIM1 CRTAP CRY2 CRYAB CRYBG3 CSN1S1 CSRNP3 CTIF CTNNAL1 CTSG CXCL12 CXCL14 CYB5R3 CYBRD1 CYGB CYP26B1 CYP2U1 CYP4B1 CYS1 CYYR1 DAAM2 DAB2 DAPK2 DBP DCLK1 DCN DCUN1D3 DDR2 DEFB132 DENND2A DEPP1 DGAT1 DGAT2 DHDDS DHRS3 DIAPH2 DIPK1A DIPK2B DIXDC1 DLC1 DMD DMRT2 DMRT3 DMTN DNASE1L3 DNM1 DOCK11 DOCK6 DOK1 DORIP1 DPP4 DPT DPY19L2 DPYSL2 DSEL DTX1 EBF1 EBF2 EBF3 ECHDC1 ECHDC3 ECM2 ECRG4 ECSCR EDN1 EDNRB EEF2K EEPD1 EFEMP1 EGFL7 EGFLAM EGR1 EHBP1 EHD2 EHHADH EIF1 EIF4E3 EIF4EBP2 ELMOD3 EMCN EMILIN2 EML1 EML3 EMP1 EMX2 ENPP2 EPAS1 EPB41L1 EPB41L2 EPB41L4B EPB42 EPDR1 EPHA4 EPHB1 EPHX1 EPHX2 ERAP1 ERG ESAM ETFB EVC2 EXOC6B EXOC7 EZH1 F10 F13A1 F8 FABP4 FABP5 FADS3 FAH FAM107A FAM13A FAM13C FAM149A FAM162B FAM171A1 FAM20A FAM47E FAM89A FAXDC2 FBLN1 FBLN2 FBLN5 FBN1 FBXO17 FERMT2 FEZ1 FGD4 FGD5 FGF1 FGF2 FGF7 FGFBP2 FGFR1 FHL1 FHL5 FHOD3 FIGN FILIP1 FKBP5 FLRT2 FMO2 FMOD FNDC5 FOLR2 FOS FOSB FOXC1 FOXN3 FOXO1 FOXP2 FREM1 FRMD3 FRMD4A FSTL1 FSTL3 FXYD1 FXYD6 FYN FZD4 FZD5 G0S2 GAB2 GABARAPL1 GABRE GALNT15 GALNT16 GAS1 GAS6 GAS7 GBE1 GCOM1 GDF10 GDPD5 GFOD1 GGTA1 GHR GID4 GIMAP1 GIMAP6 GIMAP8 GIPC2 GKAP1 GLDN GLYAT GNAI1 GNAL GNG11 GNG12 GNG2 GPAM GPATCH11 GPBAR1 GPC3 GPC6 GPD1 GPER1 GPHN GPIHBP1 GPR146 GPR34 GPRASP1 GPX3 GRK3 GRK5 GSN GSTM1 GSTM2 GSTM3 GSTM5 GULP1 GYG2 GYPC HABP4 HADH HBA1 HBA2 HBB HBD HBG1 HBG2 HCAR3 HDAC4 HEPACAM HIC1 HIF3A HINT3 HLF HNMT HOGA1 HOXA10 HOXA2 HOXA3 HOXA4 HOXA5 HOXA7 HOXA9 HOXD8 HPGDS HRCT1 HRH1 HS2ST1 HSD11B1 HSDL2 HSPA12A HSPA12B HSPB2 HSPB6 HSPB7 HSPB8 HSPG2 HYCC1 ICAM2 ID1 ID4 IGF1 IGF2 IGFBP5 IGFBP6 IGIP IGSF10 IL11RA IL17D IL33 IL6ST INHBB INMT INPP5K INS-IGF2 IRAK3 IRS1 IRS2 ISM1 ITGA1 ITGA7 ITGB1BP1 ITIH5 ITM2A ITSN1 JADE1 JAM2 JAZF1 JCAD JHY KANK1 KANK2 KANK3 KANK4 KAT2B KATNAL1 KCNAB1 KCNB1 KCND2 KCNIP2 KCNJ16 KCNJ2 KCNJ8 KCNT2 KIRREL1 KL KLB KLF15 KLF4 KLF8 KLF9 KLHDC1 KLHDC8B KLHL13 KLHL21 KLHL29 KLHL31 LAMA2 LAMA3 LAMA4 LAMB2 LAMC1 LARP6 LATS2 LDB2 LDHD LEP LEPR LGALS12 LGI4 LHFPL6 LHX6 LIAS LIFR LILRB5 LIMCH1 LIMS2 LIPE LMO3 LMOD1 LNPEP LOXL4 LPAR1 LPL LRP1 LRP5 LRRC2 LRRC34 LRRC8C LRRN3 LRRN4CL LTBP4 LVRN LY6K LYVE1 MAB21L1 MAF MAGI1 MAGI2 MAMDC2 MAML2 MAN2A2 MAOA MAOB MAP3K20 MAP4 MAP7D3 MARCO MARK1 MATN2 MCAM MCOLN3 MDFIC ME1 MECOM MEDAG MEIS2 MEOX1 MEOX2 MESP1 MEST MET MFAP4 MFAP5 MFGE8 MGLL MICU3 MID1 MITF MLXIPL MMD MME MMP28 MMRN1 MMRN2 MOB3B MOCS1 MPDZ MPPED2 MRAP MRAS MRC1 MRGPRF MSRB3 MSX1 MT1M MTARC1 MTARC2 MTURN MUSTN1 MXRA7 MYADM MYCT1 MYEOV MYH11 MYL9 MYLK MYO16 MYO1C MYOC MYOM1 MYRIP NAALAD2 NAP1L5 NATD1 NAV2 NAV3 NCAM1 NCK1 NDN NDNF NDRG2 NEDD4L NEGR1 NEXN NFIA NFIB NFIX NIPSNAP3B NLGN1 NMB NMNAT2 NMT2 NNAT NOSTRIN NOTCH4 NOVA1 NPR1 NPR2 NPR3 NPY1R NPY5R NR1D1 NR1D2 NR1H3 NR3C1 NR3C2 NR5A2 NRN1 NRP1 NT5E NTRK2 NTRK3 NUAK1 NUDT7 OGN OLFM1 OLFML1 OLFML2A OMD OPTN OSBPL1A OSR1 OSR2 OXTR P2RY12 P2RY14 P3H2 PAK3 PALM PALM2AKAP2 PALMD PAMR1 PARD3B PARVA PC PCDH18 PCDH19 PCDH9 PCGF5 PCK1 PCM1 PCNX1 PCOLCE2 PCSK5 PCYOX1 PDE11A PDE2A PDE3B PDE5A PDE7B PDE8B PDGFD PDGFRA PDGFRL PDK2 PDK4 PDLIM3 PDP2 PDXK PDZD2 PDZRN3 PDZRN4 PEAR1 PECR PEG3 PELI2 PELO PEMT PER1 PER3 PFKFB1 PFKFB3 PGA3 PGA4 PGA5 PGAP4 PGCKA1 PGM1 PGM5 PGR PHLDB1 PHLDB2 PHYH PI16 PID1 PIGZ PIK3CA PIK3R1 PISD PKD1L2 PKDCC PLA2G4A PLAAT3 PLAAT5 PLAC9 PLAGL1 PLCL2 PLEKHF1 PLEKHG6 PLEKHH2 PLEKHM3 PLIN1 PLIN4 PLIN5 PLP1 PLPP1 PLPP3 PLPP7 PLSCR4 PLXNA2 PLXNA4 PMP22 PNPLA2 PODN POU6F1 PPARA PPARG PPBP PPL PPM1L PPP1R14A PPP1R16B PPP1R1A PPP2R1B PRDM2 PRELP PREX2 PRG4 PRICKLE2 PRIMA1 PRKAR2B PROCR PROS1 PRR5 PRRG3 PRXL2A PTCH1 PTGER3 PTGFR PTGIS PTH1R PTPN14 PTPN21 PTPRB PTPRG PTPRM PYGL PYGM PYROXD2 QKI RAI2 RAMP2 RAP1A RAPGEF3 RARRES2 RASA3 RASD1 RASGRF2 RASIP1 RBMS2 RBMS3 RBP4 RBP7 RBPMS RBPMS2 RCAN2 RDH5 RECK RERGL RETSAT RFTN1 RFX2 RGCC RGL1 RGMA RGN RHOJ RHOQ RHOXF1 RNASE1 RNASE4 RNF150 RNF157 RNF180 ROBO3 ROBO4 RPH3AL RRAGD RRAS RRAS2 RSPO3 RUFY3 RUNDC3B RUNX1T1 S100A10 S100A4 S100B SAA1 SAA2 SAA4 SAMD4A SAMD5 SARS2 SASH1 SAV1 SCARA5 SCARB1 SCD SCGB3A1 SCN3A SCN4A SCN4B SCN7A SCRN2 SDC2 SEC62 SEL1L2 SEMA3G SEMA6A SEMA6D SEPTIN11 SEPTIN4 SEPTIN8 SERPINF1 SERPING1 SESTD1 SFRP1 SGCB SGCG SGK2 SH3BGRL2 SH3D19 SH3GLB1 SHANK3 SHC3 SHE SHMT1 SIK2 SLC16A7 SLC19A3 SLC22A3 SLC25A16 SLC25A27 SLC27A1 SLC29A1 SLC29A4 SLC35G2 SLC4A4 SLC7A10 SLC9A9 SLIT3 SLITRK4 SMAD6 SMIM3 SMOC2 SMYD4 SNCA SNCG SNTB2 SNX1 SNX21 SNX33 SOBP SOD3 SORBS1 SOX17 SOX6 SOX7 SPART SPATS2L SPRY2 SPTBN1 SPX SRPX SSPN ST6GALNAC3 ST6GALNAC6 STAB1 STARD13 STARD9 STAT5A STAT5B STBD1 STEAP4 STIMATE STON1 STOX1 STOX2 STX11 STXBP1 STXBP6 SUCNR1 SV2B SVEP1 SYN2 SYNE1 SYNE3 SYNM SYNPO SYNPO2 SYTL4 TACC1 TACR1 TAL1 TBC1D2B TBX15 TCEAL7 TCF4 TCF7L1 TCF7L2 TEAD1 TEF TEK TENM3 TF TFPI TGFBR2 TGFBR3 THRA THRB THRSP THSD7A TIE1 TIMP3 TIMP4 TK2 TKT TLCD2 TLCD4 TLE1 TLN2 TLR3 TM4SF18 TMEM100 TMEM120B TMEM132C TMEM170B TMEM178A TMEM200B TMEM220 TMEM237 TMEM255A TMEM35A TMEM37 TMEM47 TMOD1 TMOD2 TMT1A TMTC1 TNMD TNN TNNT3 TNPO1 TNS1 TNS2 TNXB TPPP TPPP3 TPRG1 TRARG1 TRD TRHDE TRPC1 TSHZ2 TSLP TSPAN3 TSPAN4 TSPAN7 TTC23 TTC28 TTC7B TTLL7 TUB TWIST1 TWIST2 TXNIP TXNL1 TYRO3 UACA UGP2 UST UTRN VAPA VEGFB VEGFD VGLL3 VIM VIT VKORC1L1 VLDLR VSTM4 VWF WASF3 WBP4 WLS WNT11 WSCD2 XG YAP1 ZBED3 ZBTB16 ZBTB20 ZBTB47 ZC3H12C ZCCHC24 ZEB1 ZEB2 ZFHX4 ZFPM2 ZHX3 ZNF106 ZNF395 ZNF423 ZNF462 ZNF521 ZNF677
Column: mmc1.xlsx-DEG-Unnamed_5

Genes (590): AADAC ABCC3 ABCC9 ACRV1 ACTR2 ACTR3 ADAM17 ADAM8 ADCY7 ADGRG6 AGER AHNAK2 ALDH3A2 ALOXE3 AMIGO2 AMMECR1 ANK1 ANKRD26 ANP32A ANP32D ANP32E AP2S1 APOA1 APOA2 APOL1 APOL2 APOL6 APPBP2 AQP6 ARMC7 ARNT ARNT2 ASAP2 ASIC1 ASIC2 ASMT ATAD2 ATMIN ATP11A ATP6V1A ATXN3 AURKA AURKB AVL9 B3GALT1 BAIAP3 BAZ1B BCAR3 BICD1 BIRC5 BMP8A BPNT1 BRCA1 BRD3OS BRINP2 BRINP3 BRIX1 BRWD1 BSN BTN3A3 BTNL8 BUB1B C17orf75 CACNA1G CALHM2 CALM1 CALU CAMSAP2 CASK CBLN1 CCDC121 CCL5 CCNA2 CCNB1 CCNB2 CCNE2 CCR5 CCT2 CCT5 CD163 CD5L CD86 CDC20 CDC25C CDC45 CDC6 CDH6 CDK1 CDK11A CDK11B CDKN2C CDKN3 CDV3 CDYL CENPA CENPE CENPF CEP350 CEP55 CERS6 CERT1 CHEK1 CHGA CHN2 CHRNA4 CIB2 CKAP2 CKAP5 CLCN4 CLIC5 CNIH4 CNR1 COIL COPA CPSF1 CRIP2 CSE1L CSF2 CSNK2A1 CST6 CSTF1 CTNNA3 CUL2 CUL4B CUL5 CUL7 CXCL11 CYP2C18 DAPK3 DBF4 DBNDD1 DCAKD DCK DCX DDX27 DESI2 DFFB DHX35 DICER1 DKK2 DLG2 DLGAP5 DNA2 DNAJC7 DNPH1 DOCK2 DPF2 DPP4 DRD3 DSCC1 DTL DYNC2I1 DZIP1 E2F8 ECT2 EHD3 ELK4 ELOVL4 ENO2 EPB41 EPHA3 EPHB2 EPHX1 EPO EPRS1 ERGIC2 ESPL1 ESRP1 ESRRB ETV3 EXOSC4 EZH2 FADD FAM163A FANCF FASTKD3 FBXO5 FER FGF20 FKBP1A FOXE1 FOXM1 FZD2 GADD45GIP1 GAS2L1 GATA2 GCN1 GDNF GEMIN2 GEMIN6 GFI1 GID4 GINS1 GM2A GMDS GNPDA1 GPR25 GPR6 GPRC5A GPSM2 GRIA3 GSTCD GTF2E1 GTSE1 H3C10 HAPLN1 HBS1L HDAC9 HK3 HLA-DQA1 HMGA1 HMMR HOXA1 HOXB7 HOXB9 HOXC10 HS2ST1 HSD17B6 HSPB1 HYAL3 IDH3A IFI44L IFIT5 IFT56 IGFBP1 IGFBP2 IL18R1 IL1RAP IL27RA INSM1 INTS13 INTS7 INTS8 INVS IQCE IRF9 ISG20 ISOC2 ITGB1 ITGB1BP1 JPT1 KANK2 KAZALD1 KBTBD11 KCNK15 KCNK3 KDELR2 KDELR3 KDM4C KIF11 KIF14 KIF18A KIF18B KIF20A KIF20B KIF23 KIF25 KIF2C KIF4A KIFC1 KIR2DL4 KLHL20 KLHL22 KMO KNOP1 L1CAM LAMB1 LAS1L LGALS1 LHX1 LIN7C LMF1 LMNB1 LMNB2 LOXL2 LRP8 LRRC20 LSM8 MAGT1 MAP4K4 MAPK14 MASP1 MATN2 MAX MBNL3 MC5R MCAM MCM10 MCM2 MCM4 MCM5 MCM6 MEAK7 MELK METTL13 METTL8 MFAP2 MGAM MINDY3 MKI67 MLEC MLLT11 MNAT1 MPPE1 MR1 MRPL13 MRPL17 MRPL9 MRS2 MSL2 MSR1 MT4 MTCH2 MTCL1 MTERF1 MTERF3 MTMR11 MTRR MTSS1 MYBL1 MYBL2 MYCBP2 MYRF NACC2 NAT1 NCAM1 NCAPG NCBP1 NCF4 NCOA3 NECAB2 NEK2 NFATC1 NFYA NFYB NMU NOD2 NOL8 NPEPPS NPHP1 NPIPB11 NPIPB15 NPIPB3 NPIPB5 NR6A1 NRP1 NRP2 NSF NUP205 NUP37 NUP42 NUP62 NUP62CL NUSAP1 NVL OAS1 ODR4 OIP5 OR2J2 OR7A10 OSGIN2 OTUB2 P2RX5 P3H2 P3H4 PAFAH1B3 PAK2 PAQR4 PARD6B PASK PAX8 PBK PCLAF PCNA PDE4DIP PDE8A PECR PES1 PEX11B PGAP6 PGGT1B PGK1 PGM3 PHACTR2 PHTF2 PIGO PIK3R3 PIMREG PINLYP PITX1 PKN2 PLA2G10 PLAC1 PLAC8 PLK4 PLN PLP2 PLPP1 PLPPR2 PNLIPRP1 POGK POLE2 POLR2E POLR2J PPP1R3D PRC1 PREPL PRIM2 PRKCI PRPF3 PRPF4 PRRC2A PRRC2C PSIP1 PSMA3 PSMB4 PSMD5 PSPH PTBP3 PTGIS PTK2 PTTG1 PVALB RAB31 RACGAP1 RAD51 RAD51AP1 RAD54B RALGAPB RANBP1 RAP1GAP2 RBM48 RBMS2 RBPMS RCE1 RDH16 RECQL RFC2 RGS20 RHCG RHOF RIGI RITA1 RMI1 RNASE3 RNF220 RNFT2 ROR1 RPL39L RPLP2 RPS6KC1 RRM2 RTCA RTEL1 RUNDC3A RUNDC3B RXRA RXRB S100A11 S100A3 S100A7 S100A9 S100P SAMD9 SAMHD1 SAR1A SBNO1 SCNM1 SEC23A SEC23IP SECTM1 SEMA3C SERINC2 SERPINB7 SFXN1 SH2D1A SHARPIN SHC1 SHCBP1 SIGLEC1 SIGLEC7 SIX2 SIX3 SKP2 SLC12A4 SLC16A1 SLC16A3 SLC17A2 SLC1A7 SLC22A6 SLC25A13 SLC26A2 SLC29A3 SLC30A1 SLC30A10 SLC35G2 SLC8A1 SLC9D1 SLF2 SLITRK5 SMAD3 SMAD6 SMARCE1 SMC4 SMU1 SNAPC3 SNPH SOAT1 SPAG5 SPC25 SPON1 SRP72 SRSF1 ST6GAL1 ST6GALNAC2 STAMBPL1 STAT1 STK39 STMN1 STMN3 SUGP2 SUMO3 SYNJ1 SYT17 TAF1A TBC1D1 TBC1D2 TBC1D31 TCFL5 TEAD4 TEF TEFM TGM2 TIMM23 TIPRL TLK2 TMCC1 TMEM106B TMEM70 TNFRSF4 TNFRSF6B TNNT1 TNPO3 TOP2A TOX4 TPK1 TPM2 TPX2 TRAM2 TREM2 TRIM38 TRIP13 TRO TROAP TTC13 TTC4 TTK TUBA8 TUBGCP3 TUBGCP5 TWSG1 TXNIP TYMS UBE2C UBE2V2 UCK2 UPP1 USP34 UTP25 VANGL1 VCAN VCL VEGFA VOPP1 VRK2 WASL WDR1 WHR1 YBX2 YKT6 ZCCHC4 ZDHHC4 ZER1 ZNF12 ZNF141 ZNF573 ZNF623 ZNF667 ZNF80 ZWINT
Column: mmc1.xlsx-DEG-Unnamed_6

Genes (477): ABCA5 ABCC8 ABHD2 ACACB ACADL ACADSB ACD ACOX3 ACSM3 ADAM23 AFP AK5 ALB ALDH7A1 ALDOB ALOX15B ALOX5 ALX4 AMT AMY1A AMY1B AMY1C AMY2A AMY2B ANGPTL4 ANKHD1-EIF4EBP3 ANPEP APOD AQP7 AREG ARFRP1 ARHGEF40 ARHGEF6 ARID5A ARVCF ATF3 ATG16L1 ATOH1 ATP1A2 ATP8A2 AZGP1 B3GAT3 BATF BBOX1 BCL2 BCL2A1 BDH2 BLZF1 BPI BTBD18 BTG3 C10orf95 C1orf21 CA1 CA3 CADM1 CCL17 CCL21 CCN1 CCN2 CCNL1 CD59 CD79B CDH1 CDKN1C CDKN2D CEBPD CERS4 CFAP410 CFB CGB5 CGB7 CHD1 CHI3L1 CHN1 CHPT1 CIRBP CITED1 CLCA2 CLCA4 CLDN4 CLDN8 CLU COL16A1 COL6A1 COX7A1 CPB1 CRYAB CRYGA CSPG5 CTSF CUL3 CUX2 CX3CL1 CXCL13 CXCL2 CXCL3 CXCL8 CXCR2 CYLD CYP2A6 CYP2C8 CYP2J2 CYP3A7 DCAF15 DEPP1 DHRS2 DHRS4 DHRS4L2 DHX34 DIO2 DLX6 DMD DNAAF1 DNAJB1 DPYSL4 DSCC1 DST DTNB DUSP10 DUSP2 EBF2 ECEL1 ECHDC2 EDA EDN3 EFHD1 EFNA1 EFS EGF EGR1 EIF1AY EIF4A1 EIF4EBP3 ELAPOR1 ELF5 ELOVL5 EMP1 ENOSF1 ENPEP ENTREP1 EPHA2 ERBB4 ERO1B ETS2 FABP7 FAM168A FAM171A1 FAM53C FMO5 FOLH1 FOLR1 FOSB FOSL1 FRZB FTO FZD7 GABARAPL1 GABRP GADD45A GADD45B GAS2 GIPC2 GLB1L2 GNAI1 GNRH1 GOLGA8A GPER1 GPM6B GPR85 GPR88 GSTA1 GSTM3 GSTM5 GSTZ1 H3-3B HBA1 HBA2 HBB HBEGF HCAR3 HCN4 HEXIM1 HEY1 HGD HLA-E HLF HMGCS2 HNMT HNRNPUL1 HOXA10 HOXA7 HOXA9 HRH3 HRK HSD17B2 ICAM1 ICOSLG IER5 IFRD1 IGFBP5 IGK IGSF1 IL1B IL1RN IL20RA IL33 IQGAP2 IRF1 ITGB3 ITIH1 ITM2A ITPKC ITPR1 JCHAIN JUN JUNB KCNAB1 KCNJ16 KCNN4 KCNQ1 KCTD14 KDM6B KHDC1L KIF1C KIF5C KIT KLF10 KLF5 KLF6 KLF9 KLHL21 KLHL24 KLK6 KMT2A KMT2D KRT14 KRT15 KRT23 KRT6B KSR1 KYNU LALBA LCE2B LDLR LFNG LIF LIMCH1 LIMD1 LMNA LPL LRIG1 LRP2 LRRTM2 LTF LY6D MACROD1 MAFF MAGED2 MAK MAN2A2 MAOA MAP2K3 MAP3K8 MAP4 MAPRE2 MAPT MARCHF8 MARCKS MAST4 MBNL2 MGP MID1 MLF1 MLLT3 MMP7 MMRN1 MPPE1 MSX1 MTMR7 MUC7 MYBPC1 MYH11 MYL5 MYO1B MYOM2 MZF1 N4BP2L1 NCALD NCAM1 NDRG2 NDUFAF5 NEDD4L NEDD9 NEFH NEUROG3 NFATC1 NKX2-8 NKX3-2 NLGN4X NR1D1 NR3C2 NR4A1 NR6A1 NRG1 NTRK2 NUDT4 NUDT4B OCA2 OLFM4 ONECUT2 OPRPN PADI4 PAK5 PBXIP1 PCSK6 PDCD4 PDE4B PDE6A PDE9A PDLIM3 PELI1 PER1 PER2 PGGHG PHLDA2 PHLPP2 PI3 PIK3C2G PIP PIP5K1B PLAUR PLCB2 PLEKHB1 PLK3 PNRC1 PODXL PPP1R15A PRLR PROM1 PRR16 PRR7 PRSS1 PTGS2 PTHLH PTN PTTG2 PTX3 RAB40B RABGAP1 RAI2 RBBP9 RCAN1 RCN3 RGCC RGS2 RHOB RNASE4 RND1 RNF128 ROBO3 ROPN1B RORA RPLP2 RPS28 RPS4X RRAD RUFY2 RUNX1 RUNX3 SAA1 SAA2 SATB1 SCAF4 SCARB1 SCGB2A1 SCN1A SCPEP1 SCUBE2 SDC2 SEC14L2 SERGEF SERHL2 SERPINA1 SERPINB13 SFPQ SFRP1 SGCD SH3BGRL SLC13A2 SLC22A17 SLC24A3 SLC26A3 SLC34A2 SLC46A3 SLC7A2 SMPX SOCS2 SOD2 SORBS1 SORL1 SOX10 SOX9 SPATA2 SPIDR SPINK1 SPSB1 SRF SRRT SSTR5 ST8SIA1 STAM2 STC1 STC2 STX11 SUGCT SYNM SYNPO TAB1 TAC1 TACSTD2 TAGLN TAT TCF3 TF TFPI THRA TIMP4 TKFC TLE4 TM4SF1 TMEM259 TMEM47 TMEM80 TMSB15A TMSB15B TMT1A TNF TNFAIP3 TNFAIP6 TNFSF10 TNFSF11 TPD52 TPM1 TRIO TSPAN6 TSPAN8 TSPOAP1 TSPYL5 TTC3 TTC38 TZMP1 UBE3A UGT2B15 UGT2B28 UTY VPS51 VPS9D1 VTCN1 VWA5A WEE1 WFDC2 WIZ WLS WSCD2 XPNPEP2 ZBBX ZBTB16 ZBTB20 ZBTB7A ZC3H12A ZCCHC14 ZDHHC17 ZFAND5 ZFP36 ZMYM2 ZNF165
Column: mmc1.xlsx-DEG-Unnamed_7

Genes (40): BAIAP3 BMP8A CACNA1D CCNB3 CCNE2 CDC6 CDKN2A CDKN2B COL11A1 COL1A1 COL1A2 COL3A1 COL5A1 COL5A2 COMP CREB3L1 CSF1R E2F1 FGF18 FN1 GATA3 H3C2 H3C8 IL1B INHBA LEF1 MCM2 MMP3 OSM PCK1 PKMYT1 PLA2G10 PLA2G4F RET SIX1 THBS4 UBE2T UPP1 WNT7B ZIC2
Column: mmc1.xlsx-DEG-Unnamed_8

Genes (35): BMP2 CACNA2D3 CDH1 CNTFR COL4A3 COL4A6 COL6A6 EFNA5 EGFR EPHA2 FGF10 FLNC GRIA3 IL20RA IL22RA1 ITGB4 KIT LAMA3 LAMB3 LAMC2 LAMC3 LIFR MET MMP7 NGFR NTRK2 PAK3 PROM1 RELN SFRP1 SHC4 SPRY2 VEGFD WIF1 ZBTB16
Column: mmc1.xlsx-DEG-Unnamed_9

Genes (1013): A2M ABCA5 ABCA6 ABCA8 ABCA9 ABCB1 ABCB4 ABHD14B ABI3BP ABLIM1 ABLIM3 ABTB1 ACACB ACADS ACADSB ACCS ACKR1 ACSM5 ACSS2 ACSS3 ACTA2 ACTG2 ACVR1C ACVR2A ACVRL1 ADAM33 ADAMTS1 ADAMTS15 ADAMTS5 ADAMTS9 ADCY4 ADGRA2 ADGRD2 ADGRF5 ADGRL3 ADGRL4 ADH1B ADH1C ADHFE1 ADIPOQ ADIRF ADORA1 ADRA2A ADRB1 ADRB2 AGTR1 AHNAK AIF1L AIFM2 AK5 AKAP12 AKR1C1 AKR1C2 AKR1C3 AKT3 ALB ALDH1A1 ALDH1A2 ALDH1L1 ALDH2 ALDH7A1 ALDOC ALKAL2 AMIGO2 AMOTL1 AMT AMY1A AMY1B AMY1C AMY2A AMY2B ANGPT1 ANGPTL1 ANGPTL2 ANGPTL4 ANK2 ANKDD1A ANKRD20A1 ANKRD29 ANKRD35 ANKRD65 ANPEP ANTXR2 ANXA1 ANXA8 ANXA8L1 AOC3 APCDD1 APH1B APLNR APOD AQP1 AQP7 AR ARAP3 ARGLU1 ARHGAP6 ARHGEF15 ARHGEF28 ARHGEF37 ARHGEF40 ARHGEF6 ARID5A ARL17A ARL4A ARRB1 ASPNAT ATOH8 ATP1A2 ATP7A AUTS2 AZGP1 B4GALT6 BACH2 BBOX1 BCAM BCL11A BCL2 BCL6 BDKRB2 BEND5 BEX2 BHLHE41 BHMT2 BIN1 BOC BTNL9 C11orf52 C14orf132 C16orf89 C1orf115 C1orf116 C1orf21 C3 C3orf18 C7 C8orf88 CA3 CA4 CACHD1 CACNA2D1 CALML3 CAPN3 CAPN6 CARD10 CAV1 CAV2 CAVIN1 CAVIN2 CBX7 CCBE1 CCDC3 CCDC50 CCDC69 CCDC8 CCDC80 CCL14 CCL21 CCL28 CCM2L CD248 CD300LG CD302 CD34 CD36 CD59 CDC42EP5 CDC5L CDH5 CDKN1C CDKN2C CDO1 CELF2 CEP126 CEP68 CES1 CES2 CFAP157 CFAP410 CFAP70 CFAP91 CFD CFH CGNL1 CHDH CHL1 CHRDL1 CIDEA CIDEC CIMAP1B CIRBP CITED1 CLDN11 CLDN5 CLDN8 CLEC3B CLIC5 CLIP4 CLU CMTM7 CMYA5 CNN1 CNRIP1 CNTNAP3 COBL COL14A1 COL16A1 COL21A1 COL27A1 COL4A6 COL6A6 COL7A1 COQ8A COX7A1 CPAMD8 CPE CPED1 CPLX1 CPM CPS1 CPSF2 CPXM1 CRACR2B CREB5 CREBRF CREBZF CRIM1 CRISPLD1 CRTAP CRY2 CRYAB CRYBG3 CSRNP3 CSTA CTDSP1 CTIF CTSF CTSG CWF19L2 CX3CL1 CX3CR1 CXCL12 CXCL14 CXCL2 CYBRD1 CYGB CYYR1 DAAM2 DAPK2 DCHS1 DCLK1 DCN DCX DDR2 DEFB1 DEFB124 DENND2A DEPP1 DGAT2 DHDDS DIPK2B DKK3 DLC1 DLK1 DMD DNAH3 DNAH7 DPT DPYSL2 DSEL DSPP DST DTWD1 EBF1 EBF3 ECHDC2 ECM2 ECRG4 ECSCR EDN3 EDNRB EEF1A1 EEF1D EFEMP1 EFEMP2 EFNA5 EGF EGFL7 EGFLAM EGFR EHD2 EHF ELAPOR1 ELF5 ELMOD3 ELP3 EMCN ENPP2 ENTREP1 ERBB4 ESAM ETFB ETV5 EVA1C EZH1 FABP4 FABP7 FAHD2A FAM107A FAM13A FAM13C FAM149A FAM162B FAM184A FAM219B FAM228B FAM3B FAM47E FAT2 FAT3 FAXDC2 FBLN1 FBRSL1 FBXL17 FBXO16 FBXO31 FCGBP FCGRT FCRL2 FGD5 FGF1 FGF2 FGF7 FGFR1 FHL1 FIGN FLRT2 FLT1 FMO1 FMO2 FMOD FOLH1 FOLR1 FOXC1 FOXN3 FOXO1 FOXP2 FRG1 FRMD4A FRZB FSTL1 FUNDC2 FXYD1 FXYD6 FYRD1 FZD4 FZD7 FZD8 G0S2 G3BP1 GABARAPL1 GABRE GABRP GALNT15 GALNT16 GAS6 GAS7 GBP2 GCOM1 GDPD5 GFRA1 GGTA1 GHR GIMAP1 GIMAP7 GIMAP8 GLDN GLG1 GNAI1 GNAL GNG11 GNG2 GNG7 GOLGA8H GOLM2 GPAM GPC3 GPD1 GPIHBP1 GPLD1 GPM6B GPR146 GPRASP1 GPRASP2 GPRC5B GPX3 GRAMD1C GRAMD2B GRK3 GSN GSTA4 GSTM1 GSTM2 GSTM3 GSTM5 GSTT1 GUCY1A1 GULP1 GYG2 GYPC H3-3B HABP4 HBA1 HBA2 HBB HEXIM1 HEY1 HLF HMGCS2 HNMT HOXA10 HOXA2 HOXA3 HOXA4 HOXA5 HOXA7 HOXA9 HOXD3 HOXD4 HOXD8 HOXD9 HRCT1 HS2ST1 HSPA12A HSPA12B HSPB2 HSPB6 HYI ICAM2 ID4 IGF1 IGF2 IGFBP4 IGFBP6 IGIP IGSF10 IL11RA IL17B IL17RD IL33 IL6ST INMT INS-IGF2 INSR IQCN IRAG1 IRAK3 IRS1 IRS2 IRX1 IRX2 ISLR ISM1 ITGA1 ITGA7 ITGA9 ITGB1BP1 ITGBL1 ITIH5 ITM2A ITSN1 JADE1 JAG1 JAM2 JAM3 JCHAIN JMJD7-PLA2G4B KANK1 KANK3 KANK4 KCNAB1 KCNC4 KCNJ2 KCNN4 KCTD14 KIF26A KIT KIZ KLB KLF15 KLHL13 KLHL21 KLHL29 KLHL3 KLHL31 KRT14 KRT15 KRT17 KRT5 LAMA2 LAMA3 LAMA4 LAMB2 LAMB3 LAMC2 LARP6 LDB2 LENG8 LEP LEPR LGALS12 LGR6 LHFPL6 LHX6 LIFR LIMS2 LIPE LMF1 LMNA LMOD1 LOC728392 LOXL4 LPAR1 LPL LRP1 LRP2 LRRN3 LRRN4CL LTBP4 LTF LYRM9 LYVE1 MAF MAGI1 MAGI2 MAMDC2 MAML2 MAN2A2 MAOA MAOB MAP1A MAP2 MAP3K20 MAP4 MAPKBP1 MAPT MAST4 MATN2 MCAM ME3 MECOM MEDAG MEF2C MEIS2 MELTF MEOX1 MEOX2 MESP1 MEST MFAP4 MFGE8 MFNG MGLL MGP MIA MICU3 MID1 MLXIPL MMAB MMD MME MMP16 MMRN2 MOB3B MOCS1 MPPED2 MRAS MRC1 MRGPRF MSRB2 MSRB3 MST1 MSX1 MT-ND6 MT1M MTARC1 MTURN MTUS1 MUC3A MUCL1 MUSTN1 MXRA7 MYBPC1 MYCT1 MYEOV MYH11 MYL9 MYLK MYO15B MYRIP N4BP2L1 NAB1 NALCN NAP1L5 NATD1 NAV2 NAV3 NCALD NDN NDRG2 NDUFC2 NEDD4L NES NFASC NFATC1 NFIA NFIB NFIX NISCH NLGN4X NLRP1 NMT2 NOP53 NOSTRIN NOTCH4 NPR1 NR2F1 NR3C1 NR3C2 NRG1 NRG2 NRN1 NSG1 NSUN6 NTRK2 NXPH3 OBSCN OGN OLFM4 OLFML2A OPHN1 OPRPN OSR1 OXTR P2RY14 P3H2 PADI2 PAIP2B PALM PALM2AKAP2 PALMD PAMR1 PAQR7 PARD3 PARD3B PARVA PC PCDH18 PCDH19 PCDH9 PCK1 PCM1 PCMTD2 PCNX1 PCNX2 PCOLCE2 PCSK5 PDE1C PDE2A PDE3B PDE7B PDE9A PDGFA PDGFD PDGFRA PDGFRL PDK4 PDLIM3 PDLIM4 PDZRN3 PEAR1 PECAM1 PEG3 PER1 PFKFB3 PGGHG PGM5 PGR PHF1 PHLDA1 PHLDB1 PHLDB2 PHLPP1 PHYHD1 PI15 PID1 PIGR PIK3R1 PIP PKDCC PLA2G4B PLAAT3 PLAAT5 PLAC9 PLAGL1 PLAT PLCB1 PLEKHA4 PLEKHH1 PLEKHH2 PLEKHS1 PLIN1 PLIN4 PLLP PLPP1 PLSCR4 PLXNA4 PMP22 PNO1 PNPLA2 PNPLA7 POMT2 POU2AF1 POU6F1 PPARG PPL PPM1F PPM1L PPP1R12B PPP1R14A PPP1R16B PPP1R1A PPP2R1B PPT2 PRELP PREX2 PRICKLE1 PRICKLE2 PRIMA1 PROM1 PROS1 PTCH1 PTCHD1 PTGDS PTGER3 PTGIS PTHLH PTN PTPN14 PTPRB PTPRS PTX3 PYROXD2 QKI RAI2 RALGAPA2 RAMP2 RAP1A RAPGEF3 RARA RARRES2 RASA4 RASA4B RASD1 RASEF RASGRF2 RASIP1 RASL10A RASSF6 RBMS3 RBP4 RBP7 RBPMS2 RCAN2 RDH5 RECK RELN RERGL RGL1 RGMA RGS12 RGS2 RGS5 RHOJ RHOU RIGI RNASE4 RNF145 RNF150 RNF180 ROBO3 ROBO4 ROPN1 ROPN1B RPF1 RPL13 RPL15 RPL23A RPL27A RPL37 RPL37A RPL38 RPS11 RPS15A RSPO3 RTN1 RUNDC3B RUNX1T1 S100B SAA1 SAA2 SAA4 SAMD5 SASH1 SATB1 SCARA5 SCD5 SCGB1D2 SCGB2A2 SCGB3A1 SCN3A SCN4B SCRN2 SDK2 SELENOP SEMA3G SEMA5A SEMA6A SEMA6D SEPTIN11 SEPTIN8 SERPING1 SETBP1 SF3A2 SFRP1 SH3BGRL2 SH3GL3 SH3KBP1 SHANK3 SHC2 SHE SIDT2 SIK2 SLC13A2 SLC16A7 SLC25A27 SLC25A37 SLC26A3 SLC27A1 SLC28A3 SLC35D4 SLC44A1 SLC4A4 SLC60A1 SLC6A14 SLCO3A1 SLIT2 SLIT3 SLK SLPI SMAD4 SMAD9 SMOC2 SNX1 SNX21 SNX33 SOBP SOCS2 SOD2 SOD3 SORBS1 SORBS2 SOSTDC1 SOX10 SPARCL1 SPART SPATA18 SPDYE1 SPON1 SPRY2 SPTAN1 SPTBN1 SPX SRPX SSU72 STAB1 STAC2 STAT5A STAT5B STBD1 STC2 STEAP4 STIMATE STOX2 STXBP1 SVEP1 SYCE1L SYDE1 SYNE3 SYNM SYNPO SYNPO2 TAC1 TAGLN TAT TBC1D4 TBX15 TCEAL7 TCF4 TCF7L1 TCF7L2 TCTN2 TDRP TEF TENM2 TESC TF TFAP2B TFPI TGFB1I1 TGFBR3 THRB THRSP THSD4 THSD7A TIE1 TIMM22 TIMP3 TIMP4 TINAGL1 TK2 TLCD2 TLE2 TLE4 TLN2 TM4SF18 TM9SF3 TMED10 TMEFF2 TMEM100 TMEM101 TMEM132C TMEM178A TMEM200B TMEM237 TMEM273 TMEM37 TMEM47 TMEM64 TMT1A TMTC1 TNMD TNN TNPO1 TNS1 TNS2 TNS4 TNXB TP53AIP1 TP63 TPM2 TPPP3 TRARG1 TRIM29 TRIM4 TRIM68 TRIM9 TRMT9B TRO TSHZ2 TSPAN7 TTC12 TTC28 TTC38 TWIST1 TWIST2 TXNIP TXNL1 UACA UBA7 UBE2I VEGFD VIPR1 VIT VPS13D VPS51 VSIR VSTM4 VWF WDFY2 WDR86 WDTC1 WIF1 WLS XBP1 XDH ZBTB16 ZBTB20 ZBTB4 ZBTB46 ZCCHC24 ZEB2 ZNF302 ZNF358 ZNF395 ZNF423 ZNF462 ZNF502 ZNF521 ZNF528 ZNF662 ZNF667 ZNF747
Column: mmc1.xlsx-DEG-Unnamed_11

Genes (209): ADAR AGAP1 AIFM1 ALDH5A1 AP5Z1 ARHGEF40 ASS1 ATAD2 ATF3 ATP6V0E2 AURKA AURKB BCL3 BIN1 BOP1 BST2 CALB2 CAPN15 CBR3 CCL5 CDC20 CDC25B CDK16 CDKN2C CENPF CENPN CEP43 CFB CHKA CITED2 CIZ1 CNOT3 CNOT6 COL5A1 COPA CSGALNACT1 CTSA CTSS CYP1B1 CYP26B1 DDX39A E2F8 EEF1A2 EEIG1 EIF3B EIF5A ELP5 ENPP4 EPHX1 ETV1 EXOC3 EXT1 EZH2 FKBP4 FLNA FOXM1 GAL GALNT2 GALNT6 GLRX GOLM1 GRB10 GRK6 GSE1 GSR GSTM3 GUSB H2AZ2 HERC5 HLA-B HOXA10 HOXB7 HPCAL1 IDH2 IFI35 IFI44 IFI44L IFIH1 IFIT1 IFIT2 IFIT3 IGFBP3 IL13RA1 IL7R IQCE IRAK1 IRF7 IRF9 ISG15 ISG20 ISYNA1 JAK2 JUND KAT5 KDELR2 KIF22 KIF2C KIF4A KLHL7 KYNU LAGE3 LANCL2 LGALS8 LMAN2 LPCAT1 LRP8 LTBP3 MAD1L1 MAFB MAGEA6 MAPK9 MCM4 METRN MRM3 NCAPD2 NCOR2 NDUFS6 NEK2 NET1 NFIL3 NMI NQO1 NREP NRN1 NSD2 NUP155 NUP210 NUSAP1 NXT2 OASL OBSL1 OLFM1 PARP12 PBX1 PDHX PGBD5 PHGDH PI4KB PKN1 PLIN2 PLK1 PLPP3 PODXL POR PPFIA1 PQBP1 PRAME PRCC PRKAR2B PRPF3 PRPF6 PRPS1 PSIP1 PSMB8 PSMB9 PSPH PTGES QPRT RAD21 RAE1 RBM38 RBM47 REPIN1 RHOBTB3 RIGI RNF114 RPP25 RRAGD RRM2 RSAD2 SF3B4 SIGIRR SKP2 SLC1A1 SLC2A10 SLC4A2 SLC52A2 SLC6A8 SLCO4A1 SMARCA2 SMCO4 SNRNP200 SPC25 STAT1 STIP1 TACC3 TAF4 TAF9B TBC1D31 TCF7L2 TEAD4 TENT5A TFAP2C TFPT TNFAIP2 TNNT1 TNS3 TP53BP2 TRIB2 TRIM28 TXNRD1 UBE2S UBL4A UPP1 USP11 USP18 VLDLR ZC3HAV1 ZCCHC14
Column: mmc1.xlsx-DEG-Unnamed_12

Genes (335): ABAT ABCA12 ACSL3 ADAMTS1 ADGRL2 ADIRF ADK ADRB2 AKR1C3 ALDH7A1 ALOX15B AMIGO2 ANGPTL4 ANXA3 ANXA4 AOX1 APOBEC3C APOBEC3G APP AREG ARHGAP25 ARMCX2 ATP10D ATP2C1 BBOX1 BLTP1 BNC1 BNIP3L BPGM BTG2 C1orf116 CA2 CALB1 CALD1 CALML3 CARD10 CASP1 CAST CAV1 CAV2 CAVIN3 CBR4 CCN6 CCNA1 CCND2 CCNG2 CCSER2 CD200 CD59 CDA CDH13 CDIP1 CDK14 CDKN1A CES2 CFLAR CLCA2 CLIC4 CLIP4 CLN5 COL17A1 COL4A5 COL4A6 COL5A2 CRYAB CSTA CTNND1 CTSV CWH43 CYP4B1 CYP51A1 DAAM1 DDIT4 DEPP1 DGKA DIPK1A DIXDC1 DKK3 DNAJB9 DPYD DSC3 DSE DSG3 DSP DST DUSP14 DUSP6 DUSP7 EDNRA EFEMP1 ELK3 ELOVL4 EMP1 ENTPD4 EOGT ERAP1 ERAP2 EVI5 F2R FAS FBXO2 FBXO3 FBXW7 FEM1B FEZ1 FGD6 FGFBP1 FILIP1L FKBP1B FKBP5 FLRT2 FLRT3 FN1 FRMD4B FST FYN GABRP GAS6 GCLC GCNT1 GJA1 GJB3 GJB5 GLS GLUL GNA15 GNAL GNPTAB GPM6B GRB14 GSDME GSN GSTP1 GUCY1B1 HBEGF HBS1L HMGA2 HMGCR HPS5 HS3ST1 HSPA4L HTRA1 IGF2BP2 IGFBP2 IGFBP7 IL1RN IMPACT INHBA INPP5D IRF6 IRX4 ITGA2 ITGA6 ITGB4 ITM2A KANK1 KCNJ15 KCTD12 KCTD14 KCTD9 KIAA0040 KIAA0930 KIZ KLK10 KLK11 KLK7 KRT14 KRT16 KRT17 KRT5 KRT6A KRT6B LAMA3 LAMB3 LAMC2 LANCL1 LEPR LIMK2 LPAR6 LPXN LTA4H LTBP2 LXN MAOA MAST4 MED21 MFAP5 MIA MICAL2 MICALL1 MME MMP10 MMP14 MMP28 MMP7 MPZL2 MYL9 MYLK NDRG1 NEFH NMRK1 NRCAM NRG1 NSG1 NUPR1 OSBPL10 P3H2 PALLD PAM PDCD4 PDLIM1 PERP PIGN PIK3R1 PKP1 PKP2 PLA2G7 PLAT PLEK2 PLEKHA1 PLK2 PPBP PPL PRNP PROCR PRSS3 PSG5 PTHLH PTPN13 PTPRE PTPRZ1 PYCARD PYGB RAB11FIP1 RAB38 RABGAP1L RASA1 RCBTB1 RECQL RGS20 RHOD RLIG1 RNF128 ROPN1B RSRP1 S100A2 SC5D SCEL SDC1 SEC14L2 SEMA3C SERPINA1 SERPINB1 SERPINB13 SERPINB2 SERPINB5 SERPINB7 SERPINF1 SESN1 SFRP1 SGK1 SH3BGRL SH3YL1 SKIC3 SLC16A1 SLC26A2 SLC2A9 SLC31A2 SLC39A6 SLC4A7 SLC6A14 SLC6A15 SLK SLPI SNAI2 SNCA SORL1 SPAG16 SPARC SPRR1A SPRR1B SRGN SRI SRSF11 SSBP2 ST6GALNAC2 STARD5 STN1 STXBP3 SUGCT SULT1E1 TAGLN TBC1D8B TCF4 TES TGFA TGFBR2 THBS1 TIMP3 TIPARP TLR1 TLR2 TM7SF3 TMCC1 TMEM40 TMEM47 TMSB15B TMT1A TNFRSF10B TOB1 TP53I3 TP63 TPM2 TPST1 TREM2 TRIM29 TRPC1 TSPAN1 TUBA1A TUBB6 TUSC3 VCAN VSNL1 VWA5A WDR47 WIPI1 WSB1 WWP1 YPEL5 ZBED2 ZFYVE21 ZMAT3 ZNF277 ZNF365 ZNF83
Column: mmc1.xlsx-DEG-Unnamed_13

Genes (411): ABHD17C ABRACL ACTR2 ADAM12 ADAM19 ADAM8 ADAMDEC1 AGAP1 AGR2 AIM2 ANKRD22 ANKRD30A ANLN ANP32E APLP2 APOBEC3B ARHGAP32 ARNT2 ASPM ASPN ATAD2 ATP6V1A AURKA AURKB AZIN1 BAIAP2L1 BAIAP3 BCL2A1 BGN BIRC5 BMP8A BPNT1 BRINP3 BRIP1 BUB1 BUB1B CA12 CALD1 CALU CAPN13 CBX2 CCL5 CCN4 CCNA2 CCNB1 CCNB2 CCNE2 CCNG2 CCR5 CCT2 CD24 CDC20 CDC42SE1 CDC45 CDC6 CDC7 CDCA3 CDCA5 CDCA7 CDCA8 CDH1 CDH11 CDK1 CDKN2A CDKN2C CDKN3 CEACAM6 CENPA CENPE CENPF CENPK CENPU CEP55 CERS6 CHEK1 CKAP2 CKAP5 CKMT1A CKS2 CLCA2 CLDN3 CLEC7A CNTNAP2 COA1 COL10A1 COL11A1 COL12A1 COL1A1 COL1A2 COL3A1 COL4A6 COL5A1 COL5A2 COMP COXFA4L3 CREB3L4 CSNK2A1 CST1 CST6 CTHRC1 CTPS1 CTSS CUL2 CXCL10 CXCL11 CXCL9 CXCR4 DAAM1 DBF4 DBNDD1 DEPDC1 DESI2 DICER1 DIO2 DLGAP5 DOP1B DPP3 DSP DTL DUSP5 E2F1 E2F5 E2F8 ECT2 EIF5A ENC1 EPO EPPK1 EPSTI1 ERMP1 ERP27 ESRP1 ETNK1 EXO1 EZH2 EZR FANCI FAP FCGR3B FEN1 FGFR3 FLVCR1 FN1 FNDC1 FOS FOXA1 FOXM1 FPR3 GALNT7 GAS2L3 GATA3 GCH1 GINS1 GINS2 GJB2 GLUL GLYATL1 GPR160 GPRC5A GPSM2 GRB7 GREM1 GTSE1 H2AC19 H2BC12 H2BC21 H2BC5 H2BC9 H3C10 H3C2 HACD3 HAPLN1 HJURP HK3 HLA-DQA1 HMGB3 HMGCR HMMR HMOX1 HOXB7 HSD17B6 IFI30 IFI44L IFI6 IGFBP2 IL1RAP IL1RN INHBA IQGAP3 IRF6 ISG15 ITGA6 ITGB1 ITGB4 ITGB6 JPT1 KCTD15 KDELR2 KDM5B KIF11 KIF14 KIF15 KIF18A KIF18B KIF20A KIF23 KIF2C KIF4A KIFC1 KMO KNL1 KPNA2 KYNU LAD1 LAGE3 LAMA3 LAMB3 LAMC2 LAPTM4B LEF1 LEPR LGALS8 LMNB1 LRRC15 LYZ MAD2L1 MAP7 MAPK13 MAPK9 MAPT MAX MCM10 MCM2 MCM4 MELK MFAP2 MFAP5 MICAL2 MIEN1 MKI67 MMP1 MMP11 MMP12 MMP3 MMP9 MSI2 MSR1 MTFR2 MTHFD2 MYB MYBL1 MYO6 NAT1 NCAPG NCEH1 NDC80 NDUFAF6 NECTIN2 NEK2 NFYB NREP NSD2 NUF2 NUSAP1 OAS2 OAS3 OASL OIP5 OLR1 ORC6 P3H2 PACC1 PAQR4 PARD6B PBK PCLAF PCNA PHLDA2 PIK3CA PIK3R3 PIMREG PITX1 PKMYT1 PLA2G7 PLAT PLAU PLAUR PLEKHF2 PLK4 PLPP2 PLPP4 PNKD POSTN PRC1 PREPL PRLR PRPF3 PRR11 PRRC2C PSIP1 PSRC1 PTBP3 PTTG1 QPRT RABIF RACGAP1 RAD21 RAD51 RAD51AP1 RARRES1 RASA1 RBM47 RET RGS1 RGS20 RIGI RMI1 RNFT2 RRM2 RSAD2 RUNX2 S100A2 S100A7 S100A9 S100P SACK1D SAP30 SDC1 SDR16C5 SELENOI SERHL2 SERINC2 SERPINB7 SERPINE1 SFN SFRP1 SH3BGRL SHCBP1 SIGLEC1 SIX1 SLC16A1 SLC16A3 SLC1A1 SLC38A1 SLC39A6 SLC44A4 SLC52A2 SLC7A5 SMARCA4 SMC4 SOX11 SPAG1 SPAG5 SPC25 SPP1 SQLE SRD5A3 SRGN SSX2IP ST6GALNAC2 STAT1 STX3 SULF1 TACC3 TBC1D31 TBL1XR1 TDO2 TEAD4 TFAP2A TFAP2B TFEC TGFBR2 TGM2 THBS1 TIMM23 TIMP3 TK1 TLCD1 TLK2 TMEM70 TMEM97 TNFRSF12A TOB1 TOP2A TPD52 TPM2 TPX2 TRIM59 TRIP13 TROAP TRPS1 TSPAN1 TTK TYMS UBD UBE2C UBE2S UBE2T UCK2 UGCG USP34 VAV3 VCAN VEGFA VMP1 VSTM2L YKT6 ZBED2 ZNF12 ZWILCH ZWINT
Column: mmc3.xlsx-Gene_sets-Supplementary_Table_2_Classified_list_of_five_gene_sets

Paper: PMC6411624 (part 2 of 2)
